Source: Rummagene, which extracts columns of genes from supplementary tables. Genes are given as human symbols even where the study used another organism, and not in the table's order.

Genes (5): EGFR, ERBB2, FOLH1, PRNP, PROM1
Column: cancers-14-02473.nxml--Target
Caption: Model nanoparticles that use mAbs as targeting moieties are reported in **Table 4**  Examples of mAb-functionalized nanoparticles for targeted drug deliveryNucleosomeNucleolinHER2EGFRTn-antigenCD44DR5SortilinCD147

Paper: PMC9139219
